Paper: PMC6499833 (part 1 of 5)
Source: Rummagene, which extracts columns of genes from supplementary tables. Genes are given as human symbols even where the study used another organism, and not in the table's order.

Column: 42003_2019_391_MOESM6_ESM.xlsx-gene_expression_up-ID
Caption: dose dependent monotonically responsive, transcripts (Fig. 1b, Supplementary Fig. 2, Supplementary Data 2 and **3**)  Supplementary Data 3
Genes (1845): AADAC, AAK1, AARS1, ABCA7, ABCB9, ABHD15, ABHD16A, ABHD16B, ABHD4, ABHD6, ABL2, ABRAXAS2, ACBD3, ACBD6, ACKR3, ACOT8, ACSF3, ACTA2, ACTG1, ACTR1B, ACVR2B, ADAMTS17, ADAMTSL3, ADAMTSL5, ADAT3, ADGRE2, ADM5, ADO, ADPRM, AEN, AFF1, AFF4, AFG1L, AFG2B, AFTPH, AGA, AGAP1, AGAP5, AGER, AGO3, AGPAT4, AGRN, AHI1, AHR, AIG1, AIRIM, AK5, AKAP13, AKAP3, AKAP7, AKNA, AKR1E2, ALAS1, ALDH1L2, ALDH4A1, ALG14, ALG2, ALKBH1, ALKBH3, ALKBH8, AMFR, AMH, AMIGO3, AMPD3, ANG, ANKAR, ANKDD1A, ANKMY1, ANKRD10, ANKRD11, ANKRD12, ANKRD13D, ANKRD16, ANKRD36, ANKRD37, ANXA2R, AOC3, AOPEP, AP1AR, APBB3, ARC, ARF6, ARHGAP21, ARHGAP26, ARHGAP27, ARHGAP33, ARHGAP39, ARHGEF10L, ARHGEF17, ARHGEF3, ARID4A, ARID4B, ARID5A, ARL17B, ARMC5, ARRDC3, ARRDC4, ASB7, ASCC2, ASNS, ASXL1, ATF2, ATF3, ATF4, ATF7IP, ATG13, ATOSA, ATP6V1C2, ATRX, ATXN7, AVPI1, AXIN1, AZIN2, B3GNT5, BACH1, BACH2, BAG3, BAMBI, BARD1, BBC3, BCAR3, BCAS3, BCKDHA, BCL2L11, BCL2L2-PABPN1, BCL9, BCLAF3, BCOR, BCR, BEND6, BEST1, BHLHA15, BHLHE40, BICD1, BICDL1, BICRA, BICRAL, BLOC1S3, BLOC1S4, BLTP3A, BORCS6, BPHL, BRCA2, BRICD5, BRMS1L, BRPF1, BRPF3, BTBD6, BTBD7, BTG1, BTN2A1, BTN3A1, BTN3A2, BTN3A3, BTNL9, C12orf57, C14orf93, C15orf61, C16orf95, C19orf44, C1QTNF3, C1orf226, C1orf52, C22orf23, C2orf42, C3orf38, C3orf62, C3orf80, C5orf22, C6orf120, C6orf136, C6orf141, C6orf52, CA5B, CAAP1, CAB39L, CACNA1B, CACNB1, CACNB4, CALD1, CALHM2, CALML4, CAMK4, CAMSAP2, CAMTA2, CARMIL2, CARS1, CARS2, CASP2, CASP8AP2, CATSPER2, CATSPER3, CBARP, CBFA2T2, CBLL1, CBR3, CBX4, CBX8, CCDC110, CCDC142, CCDC149, CCDC157, CCDC159, CCDC174, CCDC24, CCDC62, CCDC71L, CCDC78, CCDC85B, CCDC88C, CCDC9, CCNB1IP1, CCNB3, CCNO, CCNP, CCNT2, CCSER2, CD164L2, CD99L2, CDADC1, CDC14A, CDC42EP2, CDCA2, CDH11, CDIN1, CDK10, CDK2AP2, CDK3, CDK5R1, CDR2, CDR2L, CDRT4, CDT1, CDX2, CEBPB, CEBPG, CEMP1, CENATAC, CENPS, CENPU, CENPV, CEP112, CEP162, CEP72, CEP85L, CEP95, CES3, CETN2, CFAP119, CFAP157, CFAP263, CFDP1, CHAC1, CHD1L, CHD2, CHFR, CHIC2, CHKA, CHKB, CHMP1B, CHRNA10, CHRNA5, CHST11, CHST3, CHSY1, CHTF18, CITED2, CITED4, CKAP2L, CKMT1A, CLASRP, CLBA1, CLCN6, CLDN15, CLEC11A, CLIC2, CLK1, CLK4, CLN8, CLP1, CNFN, CNNM2, CNNM3, CNOT12, CNST, CNTF, COBL, COL27A1, COMMD4, COQ8A, CORO1A, CORO6, CPAP, CPEB3, CPM, CPNE1, CPQ, CPT1B, CRACD, CRACR2B, CRAMP1, CREB1, CREB3L2, CREB5, CREBRF, CREBZF, CRELD1, CRELD2, CROCC, CRTC2, CRYGS, CSAD, CSKMT, CSNK1G1, CSNK2B, CSRNP1, CSTF2T, CTDSPL2, CTH, CTRL, CUL9, CXCL2, CYP20A1, DAB1, DAPK1, DBF4, DBF4B, DCAF17, DCAF4, DCAF4L1, DCK, DCLK2, DCLRE1B, DCLRE1C, DCUN1D2, DCUN1D3, DDHD2, DDI2, DDIT3, DDIT4, DDX28, DDX55, DEDD2, DENND1B, DEPDC4, DERL3, DET1, DEXI, DGCR6, DHCR24, DHCR7, DHRS2, DHRS7B, DISP1, DLG4, DMPK, DMTF1, DNAAF11, DNAAF4, DNAJA4, DNAJB1, DNAJB11, DNAJB4, DNAJB9, DNAJC1, DNAJC16, DNAJC25, DNAJC25-GNG10, DNAJC27, DNAJC3, DNHD1, DOCK6, DOK3, DPCD, DPYSL2, DTL, DTNB, DUSP12, DUSP16, DUSP22, DUSP4, DUSP5, DXO, DYRK1A, DYRK1B, DYRK2, DYRK3, E2F1, E2F2, E2F6, E2F8, EAPP, EBP, EDEM1, EDEM2, EEIG1, EGFL8, EGR1, EHD1, EID1, EID2, EID3, EIF2AK3, EIF2B2, EIF4A2, ELF2, EMC1, EMC9, ENC1, ENGASE, ENO3, ENTR1, ENTREP1, EOMES, EP300, EPB41L4A, EPC1, EPHA2, EPM2AIP1, EPN3, ERAP2, ERBB3, ERBB4, ERCC4, ERCC6L2, ERI2, ERICH1, ERN1, ERO1B, ERP44, ERRFI1, ESPNL, ESS2, ETV1, ETV3, ETV4, ETV5, EVA1B, EVA1C, EVI5L, EVL, EXOSC6, EYA1, FADD, FAHD1, FAHD2A, FAM110A, FAM111B, FAM117B, FAM120C, FAM133B, FAM151B, FAM174B, FAM193B, FAM222A, FAM229A, FAM229B, FAM234B, FAM3A, FAM53B, FAM76A, FAM76B, FAM81A, FAM86B1, FAM86B2, FANCF, FANK1, FAS, FASTKD3, FAT4, FAXC, FBXL12, FBXL14, FBXL2, FBXL8, FBXO10, FBXO16, FBXO25, FBXO42, FBXO44, FBXO45, FBXO5, FBXO9, FBXW10B, FBXW7, FCHSD1, FDXACB1, FEM1A, FEM1B, FEM1C, FGD6, FGGY, FHIP1A, FHIT, FICD, FKBP11, FKBP7, FLAD1, FLCN, FLVCR1, FNBP4, FOSB, FOSL1, FOXD4, FOXF1, FOXK1, FOXK2, FOXL2, FOXN2, FOXN3, FOXO1, FOXO3, FOXP2, FRAT2, FRMD4B, FRS2, FRYL, FSD1L, FYCO1, FYRD1, FZD1, FZD5, FZD8, G0S2, GABRA3, GADD45A, GADD45GIP1, GALK2, GALNT13, GALNT4, GAREM1, GARNL3, GARS1, GATA6, GATM, GBX2, GCC1, GCH1, GCNT1, GDF15, GDPGP1, GEMIN4, GFOD1, GIGYF1, GIN1, GJB3, GJB5, GLCCI1, GLI4, GLIS3, GMEB1, GNA12, GNA13, GNAL, GNB3, GNGT1, GNRH1, GOLGA8A, GOLPH3L, GON4L, GORAB, GPAT3, GPATCH2, GPATCH8, GPC2, GPC3, GPCPD1, GPHRB, GPR137B, GPR19, GPR75, GPRASP3, GPRC5D, GPT2, GRPEL2, GSDMB, GTSE1, GUCA1B, GUCY1A1, GUF1, GZF1, H1-2, H1-4, H2AC25, H2AJ, H2AX, H2BC13, H2BC15, H2BC5, H4C8, HADH, HASPIN, HAUS2, HBG2, HBP1, HBQ1, HCFC2, HDAC10, HEATR6, HECA, HECTD2, HELB, HERPUD1, HEXIM2, HGH1, HIC2, HID1, HINFP, HIPK3, HIVEP1, HIVEP2, HIVEP3, HJURP, HLA-A, HLA-C, HMGCLL1, HMGCS1, HMOX1, HMSD, HNRNPA1L2, HNRNPH1, HOOK1, HOOK2, HOXB3, HOXC6, HPDL, HPS4, HRH1, HS3ST3A1, HS3ST3B1, HSCB, HSD11B1L, HSD11B2, HSD17B11, HSD17B6, HSF4, HSP90B1, HSPA13, HSPA5, HSPBAP1, HTT, HUNK, HUS1, HYPK, ICA1, ICAM5, ICOSLG, IDNK, IFIT1, IFIT2, IFIT3, IGF1R, IGFBP6, IGSF3, IKZF4, IKZF5, IL15, IL17B, IL18BP, IL20RB, IL36R, IL4R, IL6ST, IMMP1L, IMP3, IMPA2, INAFM1, INAFM2, ING1, ING4, INO80D, INPP4B, INPP5E, INSIG1, IQCB1, IQCH, IQCK, IRF2BP2, IRF2BPL, IRF7, IRF9, IRX4, ISG20, ISL2, ISYNA1, ITGA2, ITGB5, ITPKC, ITPRIP, IVNS1ABP, JADE2, JDP2, JMJD1C, JMJD6, JMJD7, JMY, KANK3, KANSL2, KAT6A, KCNAB2, KCNAB3, KCNC4, KCNG1, KCNK13, KCNK2, KCNK5, KCNQ1, KCTD13, KCTD21, KDM4C, KDM6A, KDM6B, KHDC1L, KHDRBS3, KIAA0753, KIAA1217, KIAA1958, KIF24, KIF3C, KIF5A, KIZ, KLF10, KLF11, KLF3, KLF4, KLHL15, KLHL21, KLHL24, KLHL25, KLHL36, KMT2C, KMT2D, KMT5A, L3MBTL1, LARP1B, LAT, LATS1, LATS2, LCA5, LCAT, LCMT2, LCOR, LDLR, LENG1, LENG8, LETMD1, LIN7B, LINGO2, LINS1, LIPT1, LMBR1L, LNPK, LOC730098, LOXL1, LPAR1, LPCAT4, LPIN1, LRATD2, LRBA, LRIF1, LRIG2, LRMDA, LRRC14, LRRC27, LRRC28, LRRC37B, LRRC49, LRRC69, LRRC75B, LRRC8A, LRRC8C, LRRC8D, LRRC8E, LSG1, LTB4R, LURAP1L, LYG1, LYPD6B, LZTFL1, MACO1, MACROD2, MAD1L1, MAD2L1BP, MAFF, MAGEF1, MALL, MAMDC4, MAML2, MAMLD1, MANF, MAOA, MAP1S, MAP2K1, MAP2K5, MAP3K10, MAP3K21, MAP3K3, MAP3K7CL, MAPK15, MAPK7, MAPK8IP3, MARCHF1, MARS1, MAST1, MASTL, MBD4, MBD6, MBOAT7, MBTPS1, MCEE, MCF2L, MCM9, MCRIP2, MDC1, MDM2, MDM4, MECP2, MED12L, MED26, MED30, MED31, MED7, MEF2A, MERTK, METTL22, METTL25B, MEX3C, MEX3D, MFHAS1, MFSD11, MFSD2A, MFSD8, MGAT2, MGAT5B, MGLL, MGP, MID1, MID1IP1, MIDEAS, MIEF1, MISO1, MISP, MITF, MKI67, MKRN1, MKRN3, MKX, MLH1, MLKL, MLLT3, MMP17, MNS1, MOCS3, MOK, MON1A, MON1B, MPHOSPH9, MPP3, MPRIP, MRFAP1L2, MRM3, MRPL30, MRPL48, MSANTD4, MSH3, MSL2, MSMO1, MTCL1, MTF1, MTFMT, MTG2, MTHFD2, MTMR12, MTMR3, MTRFR, MTRR, MTUS1, MTUS2, MTX1, MVD, MVK, MXD1, MXI1, MYB, MYC, MYL5, MYO15B, MYO5B, MYO9A, MYOM2, MYSM1, MZF1, N4BP1, N4BP2L2, NAA16, NAA60, NAA80, NAAA, NAB2, NADK, NAIF1, NAP1L5, NAPB, NARS1, NAV3, NCBP2AS2, NCK1, NCK2, NCKAP5, NDRG4, NDUFAF5, NEDD4L, NEDD9, NEIL1, NEK11, NEK8, NEURL2, NF1, NFATC1, NFATC2, NFIL3, NFKBID, NGLY1, NGRN, NHERF1, NHS, NHSL1, NICOL1, NID2, NIPSNAP3B, NKAPD1, NLRP1, NLRX1, NME6, NMRK1, NOD1, NOD2, NOL4L, NOM1, NPC1, NPHP3, NPIPA1, NPIPA5, NPM2, NPR2, NR0B1, NR1D1, NR1D2, NR1H3, NR4A1, NR6A1, NRARP, NRBF2, NRDE2, NRG4, NRIP1, NSDHL, NSMCE3, NSRP1, NT5C2, NT5DC3, NT5M, NUDCD3, NUP62, NUPR1, NXNL2, NXT1, OAF, OASL, OBI1, OGFOD2, ONECUT2, ONECUT3, OPN3, ORAI3, OSBPL10, OSER1, OSGIN1, OSR2, OTUD1, OTUD3, OVGP1, P2RY11, PABPC1L, PAN2, PARD6B, PARP6, PBX3, PBX4, PBXIP1, PCCA, PCDH7, PCGF1, PCGF6, PCK2, PCLO, PCMTD1, PCNX2, PCOLCE, PCSK6, PCSK7, PCSK9, PDE2A, PDE5A, PDK1, PDP1, PDSS1, PDZD2, PDZD8, PEDS1, PELO, PER1, PER2, PEX11A, PEX39, PFKFB4, PGBD2, PGBD4, PGF, PGM3, PGP, PGS1, PHC3, PHF14, PHF7, PHKG2, PHLDA1, PHLDA3, PHLPP2, PHYKPL, PIGN, PIH1D1, PIK3IP1, PILRB, PIM1, PIMREG, PIP5KL1, PITX2, PKD1, PKP1, PLA2G6, PLCD4, PLCL1, PLCL2, PLCXD2, PLEKHA6, PLEKHF1, PLEKHG1, PLEKHM1, PLEKHM3, PLEKHO1, PLK3, PLP2, PLPP3, PLPP6, PLXNA2, PLXNA3, PMAIP1, PMEPA1, PML, PNMA1, PNN, PNRC1, POC1B, POC1B-GALNT4, POFUT3, POLM, POLR1G, POLR1H, POLR2M, POLR3H, POMK, POMT2, POMZP3, POP7, POU2F1, PPARGC1B, PPIP5K1, PPM1D, PPM1K, PPP1R12B, PPP1R13B, PPP1R15A, PPP1R3B, PPP1R3E, PPP3CC, PPP4R3A, PPRC1, PRDM13, PRDM15, PRDM2, PRDM4, PRDM5, PRDM6, PRKAB1, PRKCH, PRKRIP1, PRMT2IP, PRMT6, PRMT9, PROSER1, PRPF31, PRPF38B, PRR14L, PRR15, PRR22, PRR3, PRR4, PRR5, PRR7, PRSS53, PRSS8, PRUNE2, PSAT1, PSPC1, PSPH, PSTK, PTBP2, PTCH1, PTGS2, PTK2B, PTPN4, PTPRE, PTPRH, PTRH2, PUS1, PXDC1, PXK, PYROXD2, QRICH2, QTGAL, QTRT2, RAB30, RAB3C, RAB40B, RAB4A, RABGEF1, RABL2A, RAD51B, RAD54L2, RAD9A, RADIL, RALGDS, RALGPS1, RANBP17, RANBP6, RAPGEF4, RAPGEF6, RASL11A, RASSF9, RB1CC1, RBAK, RBBP6, RBM14-RBM4, RBM15, RBM33, RBM4B, RBMX, RBSN, RCBTB1, RCCD1, RCOR3, RDH13, RDH5, REC8, REEP2, RELL1, RELL2, RERE, RESF1, REST, REV1, REXO1, RFTN1, RFX2, RFX7, RGL1, RGL3, RGMB, RGS16, RGS20, RHBDD2, RHBDL1, RHOF, RIBC2, RIC8A, RIMKLB, RIOK3, RIT1, RLF, RMP64, RNASE4, RNF103, RNF113A, RNF122, RNF126, RNF139, RNF168, RNF207, RNF217, RNF25, RNF43, RNF44, RNF8, RNFT2, RNLS, RNPEPL1, ROGDI, RPL10, RPL17-C18orf32, RPL22L1, RPL7A, RPP25, RPP38, RPRD2, RPS10-NUDT3, RPS25, RPUSD2, RRAGB, RRS1, RSBN1L, RSKR, RSPH3, RSRC2, RSRP1, RTBDN, RTN2, RUBCN, RUFY3, RUNX1, RWDD2A, SACK1B, SAP30BP, SAP30L, SARM1, SAT1, SCAND1, SCD, SCG5, SCHIP1, SCML1, SDCCAG8, SDF2L1, SDK1, SEC24D, SEC61A2, SEC63, SECISBP2L, SELENOS, SEMA4B, SEMA4G, SEMA6C, SERGEF, SERTAD1, SESN1, SESN2, SESTD1, SETD1A, SETD1B, SETD4, SETD5, SETMAR, SETX, SFI1, SFN, SFT2D3, SFXN5, SGPP2, SH2B1, SH2B3, SH2D5, SH3BP2, SH3BP5L, SH3TC1, SHARPIN, SHROOM3, SIAH1, SIAH2, SIM2, SIN3A, SIPA1L2, SIRAL2, SIX1, SIX2, SIX4, SIX5, SKI, SKIC8, SKIL, SLC10A3, SLC10A7, SLC15A4, SLC1A3, SLC1A4, SLC1A5, SLC22A15, SLC22A17, SLC22A23, SLC22A31, SLC24A1, SLC25A21, SLC25A28, SLC27A3, SLC29A3, SLC2A11, SLC2A6, SLC30A1, SLC35A2, SLC35D4, SLC35F5, SLC37A3, SLC37A4, SLC43A2, SLC61A1, SLC66A1, SLC67A1, SLC67A2, SLC6A9, SLC7A1, SLC9A7, SLC9A8, SLC9A9, SLC9B2, SLCO1C1, SLCO4A1, SLFN12, SLPI, SLTM, SLX4, SMAD3, SMAD6, SMAP1, SMCR8, SMG5, SMG8, SMIM19, SMN1, SMOX, SMPD1, SMPD2, SNORC, SNRK, SNTG2, SNX18, SNX21, SNX33, SNX5, SOBP, SOCS6, SOWAHC, SOX15, SOX7, SOX9, SP140L, SP4, SPATA13, SPATA2, SPATA33, SPATA6, SPATA6L, SPATA7, SPATS2, SPATS2L, SPEF2, SPEN, SPIDR, SPIN3, SPINT2, SPNS2, SPOCK3, SPRED2, SPRY2, SPSB1, SPSB3, SQLE, SRFBP1, SRGAP1, SRGAP3, SRPRB, SRRD, SRRM2, SRSF2, SRSF3, SRSF6, SRXN1, SS18L1, SSH1, ST3GAL1, ST6GALNAC4, ST6GALNAC6, STARD13, STARD5, STARD9, STC2, STEAP1, STIM1, STIMATE-MUSTN1, STK3, STK33, STK40, STN1, STON2, STOX2, STPG4, STX1A, STX5, SUCO, SUGCT, SUGP2, SULT4A1, SUPT3H, SURF2, SURF4, SUSD6, SUV39H1, SYBU, SYDE2, SYT17, SYTL1, SYTL4, SYVN1, TAB3, TACSTD2, TADA2B, TAF1D, TAF4, TAF4B, TAF7, TAFAZZIN, TANGO2, TANK, TAPBP, TAPT1, TARS2, TARS3, TAS2R5, TASP1, TATDN2, TBC1D25, TBC1D2B, TBCC, TBX15, TCEA2, TCF20, TCFL5, TDRKH, TECPR2, TEF, TEKTIP1, TENT2, TENT5A, TEPSIN, TES, TESK1, TESK2, TET2, TEX2, TFAP4, TFE3, TFEB, TFPT, TGFA, TGFB2, TGFBR2, TGIF1, TGIF2-RAB5IF, TGM1, THAP2, THAP9, THRAP3, THSD4, THUMPD2, TIAM1, TIAM2, TICAM1, TICRR, TIFA, TIGD6, TIPARP, TJAP1, TLCD4-RWDD3, TLN2, TLR3, TLX3, TM2D2, TMC4, TMC7, TMC8, TMED6, TMED7-TICAM2, TMEFF1, TMEM11, TMEM117, TMEM125, TMEM131L, TMEM145, TMEM160, TMEM183A, TMEM186, TMEM203, TMEM217, TMEM231, TMEM255B, TMEM260, TMEM39A, TMEM39B, TMEM51, TMEM53, TMEM63C, TMEM79, TMEM81, TMPPE, TNFRSF10A, TNFRSF10C, TNRC6A, TNRC6B, TOB2, TOE1, TOGARAM1, TOMM34, TOPORS, TOR1A, TP53, TRAF6, TRAIP, TRAK1, TRAM1L1, TRAPPC5, TREX1, TRIB3, TRIM11, TRIM13, TRIM2, TRIM25, TRIM26, TRIM27, TRIM35, TRIM36, TRIM5, TRIM52, TRIM8, TRIML2, TRIO, TRIP4, TRMO, TRMT10B, TRNP1, TRPC1, TRPM3, TRPM4, TSC22D2, TSC22D3, TSEN2, TSEN54, TSGA10, TSHZ1, TSNARE1, TSPYL1, TSPYL2, TSSC4, TTBK2, TTC23, TTC38, TTF1, TTF2, TTLL11, TTLL3, TUBA8, TUBE1, TULP4, TUSC1, TVP23C, TVP23C-CDRT4, TXNDC11, TXNDC16, TYW2, TYW5, U2AF1L4, UBALD1, UBALD2, UBAP1, UBE2D2, UBE2O, UBN2, UBOX5, UBQLN2, UFSP1, UHRF2, UIMC1, ULBP1, ULBP2, ULK1, ULK4, UPP1, UQCC4, UQCC5, URGCP, USP21, USP3, USP31, USP35, USP36, USP39, USP6NL, USP8, UTP25, UTP3, UVRAG, UVSSA, VAMP1, VAMP4, VANGL1, VASH2, VCPKMT, VEGFA, VEGFC, VEZT, VLDLR, VPS18, WARS2, WASF3, WASHC1, WBP1, WDPCP, WDR20, WDR53, WDR73, WDR83, WDR90, WDR91, WDSUB1, WFDC2, WFS1, WHAMM, WNK4, WWOX, XBP1, XYLB, YAF2, YJEFN3, YJU2B, YOD1, YTHDF2, YY1AP1, ZACN, ZBED4, ZBTB10, ZBTB2, ZBTB21, ZBTB24, ZBTB3, ZBTB34, ZBTB35, ZBTB38, ZBTB39, ZBTB43, ZBTB48, ZBTB49, ZBTB6, ZC3H12C, ZCCHC14, ZCCHC2, ZCCHC3, ZCCHC7, ZCCHC8, ZDHHC11, ZDHHC14, ZDHHC9, ZEB1, ZFAND2A, ZFAND4, ZFHX3, ZFHX4, ZFP1, ZFP30, ZFP36L2, ZFP41, ZFP64, ZFP69, ZFP69B, ZFP82, ZFPM1, ZFR, ZFX, ZG16B, ZGLP1, ZHX2, ZIC2, ZIC5, ZKSCAN2, ZKSCAN5, ZKSCAN7, ZMYM2, ZMYM5, ZNF10, ZNF106, ZNF121, ZNF133, ZNF136, ZNF142, ZNF146, ZNF16, ZNF160, ZNF165, ZNF175, ZNF180, ZNF184, ZNF195, ZNF197, ZNF202, ZNF205, ZNF212, ZNF213, ZNF219, ZNF222, ZNF223, ZNF23, ZNF230, ZNF232, ZNF239, ZNF250, ZNF254, ZNF26, ZNF264, ZNF273, ZNF274, ZNF276, ZNF28, ZNF282, ZNF292, ZNF296, ZNF30, ZNF317, ZNF319, ZNF322, ZNF329, ZNF331, ZNF333, ZNF34, ZNF350, ZNF354B, ZNF367, ZNF37A, ZNF383, ZNF385B, ZNF394, ZNF398, ZNF407, ZNF408, ZNF41, ZNF416, ZNF419, ZNF420, ZNF431, ZNF432, ZNF436, ZNF449, ZNF45, ZNF451, ZNF460, ZNF462, ZNF468, ZNF473, ZNF484, ZNF485, ZNF487, ZNF490, ZNF496, ZNF510, ZNF525, ZNF543, ZNF548, ZNF550, ZNF554, ZNF555, ZNF557, ZNF558, ZNF566, ZNF57, ZNF571, ZNF577, ZNF585B, ZNF596, ZNF597, ZNF600, ZNF611, ZNF613, ZNF616, ZNF624, ZNF652, ZNF653, ZNF654, ZNF668, ZNF674, ZNF675, ZNF678, ZNF687, ZNF688, ZNF689, ZNF695, ZNF699, ZNF7, ZNF707, ZNF71, ZNF710, ZNF713, ZNF721, ZNF724, ZNF74, ZNF746, ZNF765, ZNF766, ZNF775, ZNF776, ZNF777, ZNF778, ZNF782, ZNF79, ZNF804A, ZNF805, ZNF808, ZNF81, ZNF813, ZNF816, ZNF821, ZNF830, ZNF836, ZNF84, ZNF845, ZNF862, ZNHIT2, ZNRF3, ZP3, ZRSR2, ZSCAN12, ZSCAN2, ZSCAN20, ZSCAN29, ZSCAN32, ZSCAN5A, ZSWIM4, ZSWIM5, ZSWIM9, ZXDA, ZXDB

Column: 42003_2019_391_MOESM6_ESM.xlsx-gene_expression_up-Name
Caption: dose dependent monotonically responsive, transcripts (Fig. 1b, Supplementary Fig. 2, Supplementary Data 2 and **3**)  Supplementary Data 3
Genes (1888): AADAC, AAK1, AARS1, ABCA7, ABCB9, ABHD15, ABHD16A, ABHD16B, ABHD4, ABHD6, ABL2, ABRAXAS2, ACBD3, ACKR3, ACOT8, ACSF3, ACTA2, ACTG1, ACTR1B, ACVR2B, ADAMTS17, ADAMTSL3, ADAMTSL5, ADAT3, ADGRE2, ADM5, ADO, ADPRM, AEN, AFF1, AFF4, AFG1L, AFG2B, AFTPH, AGA, AGAP1, AGAP5, AGER, AGO3, AGPAT4, AGRN, AHI1, AHR, AIG1, AIRIM, AK5, AKAP13, AKAP3, AKAP7, AKNA, AKR1E2, ALAS1, ALDH1L2, ALDH4A1, ALG14, ALG2, ALG9, ALKBH1, ALKBH3, ALKBH8, AMFR, AMH, AMIGO3, AMPD3, ANG, ANKAR, ANKDD1A, ANKMY1, ANKRD10, ANKRD11, ANKRD12, ANKRD13D, ANKRD16, ANKRD18A, ANKRD36, ANKRD37, ANXA2R, AOC3, AOPEP, AP1AR, APBB3, ARC, ARF6, ARHGAP11B, ARHGAP21, ARHGAP23, ARHGAP26, ARHGAP27, ARHGAP33, ARHGAP39, ARHGEF10L, ARHGEF17, ARHGEF3, ARID4A, ARID4B, ARID5A, ARL17B, ARMC5, ARRDC3, ARRDC4, ASB7, ASCC2, ASNS, ASXL1, ATF2, ATF3, ATF4, ATF7IP, ATG13, ATOSA, ATP6V1C2, ATRX, ATXN7, AVPI1, AXIN1, B3GNT5, BACH1, BACH2, BAG3, BAMBI, BARD1, BBC3, BCAR3, BCAS3, BCKDHA, BCL2L11, BCL2L2-PABPN1, BCL9, BCLAF3, BCOR, BCR, BEND6, BEST1, BHLHA15, BHLHE40, BICD1, BICDL1, BICRA, BICRAL, BLOC1S3, BLOC1S4, BLTP3A, BORCS6, BORCS8-MEF2B, BPHL, BRCA2, BRICD5, BRMS1L, BRPF1, BRPF3, BTBD6, BTBD7, BTG1, BTN2A1, BTN3A1, BTN3A2, BTN3A3, BTNL9, C12orf57, C14orf93, C15orf61, C16orf95, C19orf44, C1QTNF3, C1orf226, C1orf52, C22orf23, C2orf42, C3orf38, C3orf62, C3orf80, C5orf22, C6orf120, C6orf136, C6orf141, C6orf52, CA5B, CAAP1, CAB39L, CACNA1B, CACNB1, CACNB4, CALD1, CALHM2, CALML4, CAMK4, CAMSAP2, CAMTA2, CARMIL2, CARS1, CARS2, CASP2, CASP8AP2, CATSPER2, CATSPER3, CBARP, CBFA2T2, CBLL1, CBR3, CBX4, CBX8, CCDC110, CCDC142, CCDC149, CCDC157, CCDC159, CCDC163, CCDC174, CCDC24, CCDC62, CCDC71L, CCDC78, CCDC85B, CCDC88C, CCDC9, CCNB1IP1, CCNB3, CCNO, CCNP, CCNQ, CCNT2, CCSER2, CD164L2, CD99L2, CDADC1, CDC14A, CDC42EP2, CDCA2, CDH11, CDIN1, CDK10, CDK2AP2, CDK3, CDK5R1, CDR2, CDR2L, CDRT4, CDT1, CDX2, CEBPB, CEBPG, CEMP1, CENATAC, CENPU, CENPV, CEP112, CEP162, CEP72, CEP85L, CEP95, CES3, CETN2, CFAP119, CFAP157, CFAP263, CFDP1, CHAC1, CHD1L, CHD2, CHFR, CHIC2, CHKA, CHKB, CHMP1B, CHN2, CHRNA10, CHRNA5, CHST11, CHST3, CHSY1, CHTF18, CITED2, CITED4, CKAP2L, CKMT1A, CKS1B, CLASRP, CLBA1, CLCN6, CLDN15, CLEC11A, CLIC2, CLK1, CLK4, CLN8, CLP1, CNFN, CNNM2, CNNM3, CNOT12, CNST, CNTF, COBL, COL27A1, COMMD4, COQ8A, CORO1A, CORO6, CPAP, CPEB3, CPM, CPNE1, CPQ, CPT1B, CRACD, CRACR2B, CRAMP1, CREB1, CREB3L2, CREB5, CREBRF, CREBZF, CRELD1, CRELD2, CROCC, CRTC2, CRYGS, CSAD, CSKMT, CSNK1G1, CSNK2B, CSRNP1, CSTF2T, CTDSPL2, CTH, CTRL, CUL9, CXCL2, CYP20A1, CYTH2, DAB1, DAPK1, DBF4, DBF4B, DCAF17, DCAF4, DCAF4L1, DCK, DCLK2, DCLRE1B, DCLRE1C, DCP1A, DCUN1D2, DCUN1D3, DDHD2, DDI2, DDIT3, DDIT4, DDX28, DDX55, DEDD2, DENND1B, DEPDC4, DERL3, DET1, DEXI, DGCR6, DHCR24, DHCR7, DHRS11, DHRS2, DHRS7B, DISP1, DLG4, DMPK, DMTF1, DNAAF11, DNAAF4, DNAJA4, DNAJB1, DNAJB11, DNAJB4, DNAJB9, DNAJC1, DNAJC16, DNAJC25, DNAJC25-GNG10, DNAJC27, DNAJC3, DNHD1, DOCK6, DOK3, DPCD, DPYSL2, DTL, DTNB, DUSP12, DUSP14, DUSP16, DUSP22, DUSP4, DUSP5, DXO, DYRK1A, DYRK1B, DYRK2, DYRK3, E2F1, E2F2, E2F6, E2F8, EAPP, EBP, EDEM1, EDEM2, EEIG1, EGFL8, EGR1, EHD1, EID1, EID2, EID3, EIF2AK3, EIF2B2, EIF4A2, ELF2, EMC1, EMC9, ENC1, ENGASE, ENO3, ENTR1, ENTREP1, EOMES, EP300, EPB41L4A, EPC1, EPHA2, EPM2AIP1, EPN3, ERAP2, ERBB3, ERBB4, ERCC4, ERCC6L2, ERI2, ERICH1, ERN1, ERO1B, ERP44, ERRFI1, ESPNL, ESS2, ETV1, ETV3, ETV4, ETV5, EVA1B, EVA1C, EVI5L, EVL, EXOSC6, EYA1, FADD, FAHD1, FAHD2A, FAM110A, FAM111B, FAM117B, FAM120C, FAM133B, FAM151B, FAM174B, FAM193B, FAM222A, FAM229A, FAM229B, FAM234B, FAM3A, FAM53B, FAM76A, FAM76B, FAM81A, FAM86B1, FAM86B2, FANCF, FANK1, FAS, FASTKD3, FAT4, FAXC, FBXL12, FBXL14, FBXL2, FBXL8, FBXO10, FBXO16, FBXO25, FBXO42, FBXO44, FBXO45, FBXO5, FBXO9, FBXW10B, FBXW7, FCHSD1, FDXACB1, FEM1A, FEM1B, FEM1C, FGD6, FGGY, FHIP1A, FHIT, FICD, FKBP11, FKBP7, FLAD1, FLCN, FLVCR1, FNBP4, FOSB, FOSL1, FOXD4, FOXF1, FOXK1, FOXK2, FOXL2, FOXN2, FOXN3, FOXO1, FOXO3, FOXP2, FRAT2, FRMD4B, FRS2, FRYL, FSD1L, FYCO1, FYRD1, FZD1, FZD5, FZD8, G0S2, GABRA3, GADD45A, GADD45GIP1, GALK2, GALNT13, GALNT4, GAREM1, GARNL3, GATA6, GATM, GBX2, GCC1, GCH1, GCNT1, GDF15, GDPGP1, GEMIN4, GFOD1, GIGYF1, GIN1, GJB3, GJB5, GJC1, GLCCI1, GLI4, GLIS3, GMEB1, GNA12, GNA13, GNAL, GNB3, GNGT1, GNRH1, GOLGA8A, GOLPH3L, GON4L, GORAB, GPATCH2, GPATCH8, GPC2, GPC3, GPCPD1, GPHRB, GPR137B, GPR19, GPR75, GPRASP3, GPRC5D, GPT2, GRPEL2, GSDMB, GTSE1, GUCA1B, GUCY1A1, GUF1, GZF1, H1-2, H1-4, H2AC12, H2AC17, H2AC25, H2AC8, H2AJ, H2AX, H2BC13, H2BC15, H2BC17, H2BC5, H3C10, H4C8, HADH, HASPIN, HAUS2, HBG2, HBP1, HBQ1, HCFC2, HDAC10, HEATR6, HECA, HECTD2, HELB, HERPUD1, HEXIM2, HGH1, HIC2, HID1, HINFP, HIPK3, HIVEP1, HIVEP2, HIVEP3, HJURP, HLA-A, HLA-C, HMGCLL1, HMGCS1, HMOX1, HMSD, HNRNPA1L2, HNRNPH1, HNRNPU, HOOK1, HOOK2, HOXB3, HOXC6, HPDL, HPS4, HRH1, HS3ST3A1, HS3ST3B1, HSCB, HSD11B1L, HSD11B2, HSD17B11, HSD17B6, HSF4, HSP90B1, HSPA13, HSPA5, HSPBAP1, HTT, HUNK, HUS1, HYPK, ICA1, ICAM5, ICOSLG, IDNK, IFIT1, IFIT2, IFIT3, IGF1R, IGFBP6, IGSF3, IKZF4, IKZF5, IL15, IL17B, IL18BP, IL20RB, IL36R, IL4R, IL6ST, IMMP1L, IMP3, IMPA2, INAFM1, INAFM2, ING1, ING4, INO80D, INPP4B, INPP5E, INSIG1, IQCB1, IQCH, IQCK, IRF2BP2, IRF2BPL, IRF7, IRF9, IRX4, ISG20, ISL2, ISYNA1, ITGA2, ITGB5, ITPKC, ITPRIP, IVNS1ABP, JADE2, JDP2, JMJD1C, JMJD6, JMJD7, JMY, KANK3, KANSL2, KAT6A, KCNAB2, KCNAB3, KCNC4, KCNG1, KCNK13, KCNK2, KCNK5, KCNQ1, KCTD13, KCTD21, KDM4C, KDM6A, KDM6B, KHDC1L, KHDRBS3, KIAA0753, KIAA1217, KIAA1958, KIF24, KIF3C, KIF5A, KIZ, KLF10, KLF11, KLF3, KLF4, KLHL15, KLHL21, KLHL24, KLHL25, KLHL36, KMT2C, KMT2D, KMT5A, L3MBTL1, LARP1B, LAT, LATS1, LATS2, LCA5, LCAT, LCMT2, LCOR, LDLR, LENG1, LENG8, LETMD1, LIN7B, LINGO2, LINS1, LIPT1, LMBR1L, LNPK, LOXL1, LPAR1, LPCAT4, LPIN1, LRATD2, LRBA, LRIF1, LRIG2, LRMDA, LRP3, LRRC14, LRRC27, LRRC28, LRRC37B, LRRC49, LRRC69, LRRC75B, LRRC8A, LRRC8C, LRRC8D, LRRC8E, LSG1, LTB4R, LTB4R2, LURAP1L, LYG1, LYPD6B, LZTFL1, MACO1, MACROD2, MAD1L1, MAD2L1BP, MAFF, MAGEF1, MALL, MAMDC4, MAML2, MAMLD1, MANF, MAOA, MAP1S, MAP2K1, MAP2K5, MAP3K10, MAP3K21, MAP3K3, MAP3K7CL, MAPK15, MAPK7, MAPK8IP3, MARCHF1, MAST1, MASTL, MBD4, MBD6, MBOAT7, MBTPS1, MCEE, MCF2L, MCM9, MCRIP2, MDC1, MDM2, MDM4, MECP2, MED12L, MED26, MED30, MED31, MED7, MEF2A, MEF2B, MERTK, METTL22, METTL25B, MEX3C, MEX3D, MFHAS1, MFSD11, MFSD2A, MFSD8, MGAT2, MGAT5B, MGLL, MGP, MICAL2, MID1, MID1IP1, MIDEAS, MIEF1, MISO1, MISP, MITF, MKI67, MKRN1, MKRN3, MKX, MLH1, MLKL, MLLT3, MMP17, MNS1, MOCS3, MOK, MON1A, MON1B, MPHOSPH9, MPP3, MPRIP, MRM3, MRPL30, MRPL48, MSANTD4, MSH3, MSL2, MSMO1, MT-CYB, MT-ND1, MT-ND2, MT-ND4, MT-ND5, MT-ND6, MTCL1, MTF1, MTFMT, MTG2, MTHFD2, MTMR12, MTMR3, MTRFR, MTRR, MTUS1, MTUS2, MTX1, MVD, MVK, MXD1, MXI1, MYB, MYC, MYL5, MYO15B, MYO5B, MYO9A, MYOM2, MYSM1, MZF1, N4BP1, N4BP2L2, NAA16, NAA60, NAAA, NAB2, NADK, NAIF1, NAP1L5, NAPB, NARS1, NAV3, NBPF15, NBPF9, NCBP2AS2, NCK1, NCK2, NCKAP5, NDRG4, NDUFAF5, NEDD4L, NEDD9, NEIL1, NEK11, NEK8, NEURL2, NF1, NFATC1, NFATC2, NFIL3, NFKBID, NGLY1, NGRN, NHERF1, NHS, NHSL1, NICOL1, NID2, NIPSNAP3B, NKAPD1, NLRP1, NLRX1, NME6, NMRK1, NOD1, NOD2, NOL12, NOL4L, NOM1, NPC1, NPHP3, NPIPA1, NPIPA5, NPIPA7, NPM2, NPR2, NR0B1, NR1D1, NR1D2, NR1H3, NR4A1, NR6A1, NRARP, NRBF2, NRDE2, NRG4, NRIP1, NSDHL, NSMCE3, NSRP1, NT5C2, NT5DC3, NT5M, NUDCD3, NUP62, NUPR1, NXNL2, NXT1, OAF, OASL, OBI1, OGFOD2, ONECUT2, ONECUT3, OPN3, ORAI3, OSBPL10, OSER1, OSGIN1, OSR2, OTUD1, OTUD3, OVGP1, P2RY11, PABPC1L, PALM2AKAP2, PAN2, PARD6B, PARP6, PBX3, PBX4, PBXIP1, PCCA, PCDH7, PCGF1, PCGF6, PCK2, PCLO, PCMTD1, PCNX2, PCOLCE, PCSK6, PCSK7, PCSK9, PDE2A, PDE5A, PDK1, PDP1, PDSS1, PDZD2, PDZD8, PEDS1, PELO, PER1, PER2, PEX11A, PEX39, PFKFB4, PGBD2, PGBD4, PGF, PGM3, PGP, PGS1, PHC3, PHF14, PHF7, PHKG2, PHLDA1, PHLDA3, PHLPP2, PHYKPL, PIGN, PIGW, PIH1D1, PIK3IP1, PILRB, PIM1, PIMREG, PIP5KL1, PITX2, PKD1, PKP1, PLA2G6, PLCD4, PLCL1, PLCL2, PLCXD2, PLEKHA6, PLEKHF1, PLEKHG1, PLEKHM1, PLEKHM3, PLEKHO1, PLK3, PLP2, PLPP3, PLPP6, PLXNA2, PLXNA3, PMAIP1, PMEPA1, PML, PMS2, PNMA1, PNN, PNRC1, POC1B, POC1B-GALNT4, POFUT3, POLM, POLR1G, POLR1H, POLR2J2, POLR2M, POLR3H, POM121C, POMK, POMT2, POMZP3, POP7, POU2F1, PPARGC1B, PPIP5K1, PPM1D, PPM1K, PPP1R12B, PPP1R13B, PPP1R15A, PPP1R3B, PPP1R3E, PPP3CC, PPP4R3A, PPRC1, PRAG1, PRDM13, PRDM15, PRDM2, PRDM4, PRDM5, PRDM6, PRICKLE4, PRKAB1, PRKCH, PRKRIP1, PRMT2IP, PRMT6, PRMT9, PROSER1, PRPF31, PRPF38B, PRR14L, PRR15, PRR22, PRR3, PRR4, PRR5, PRR7, PRSS53, PRSS8, PRUNE2, PSAT1, PSMA1, PSMA2, PSPC1, PSPH, PSTK, PTBP2, PTCD2, PTCH1, PTGS2, PTK2B, PTPN4, PTPRE, PTPRH, PTRH2, PUS1, PXDC1, PXK, PYROXD2, QRICH2, QTGAL, QTRT2, RAB30, RAB3C, RAB40B, RAB4A, RABGEF1, RABL2A, RAD51B, RAD54L2, RAD9A, RADIL, RALGDS, RALGPS1, RANBP17, RANBP6, RAPGEF4, RAPGEF6, RASL11A, RASSF9, RB1CC1, RBAK, RBBP6, RBM14-RBM4, RBM15, RBM33, RBM4B, RBM8A, RBMX, RBSN, RCBTB1, RCCD1, RCOR3, RDH13, RDH5, REC8, REEP2, RELL1, RELL2, RERE, RESF1, REST, REV1, REXO1, RFTN1, RFX2, RFX7, RGL1, RGL3, RGMB, RGS16, RGS20, RHBDD2, RHBDL1, RHOF, RIBC2, RIC8A, RIMKLB, RIOK3, RIOX1, RIT1, RLF, RMP64, RNASE4, RNF103, RNF113A, RNF122, RNF126, RNF139, RNF168, RNF207, RNF217, RNF25, RNF43, RNF44, RNF8, RNFT2, RNLS, RNPEPL1, ROGDI, RPL10, RPL17-C18orf32, RPL22L1, RPL7A, RPP25, RPP38, RPRD2, RPS10-NUDT3, RPS25, RPUSD2, RRAGB, RRS1, RSBN1L, RSKR, RSPH3, RSRC2, RSRP1, RTBDN, RTN2, RUBCN, RUFY3, RUNX1, RWDD2A, SACK1B, SAP30BP, SAP30L, SARM1, SAT1, SCAND1, SCD, SCG5, SCHIP1, SCML1, SDCCAG8, SDF2L1, SDK1, SEC24D, SEC61A2, SEC63, SECISBP2L, SELENOS, SEMA4B, SEMA4G, SEMA6C, SERGEF, SERTAD1, SESN1, SESN2, SESTD1, SETD1A, SETD1B, SETD4, SETD5, SETMAR, SETX, SFI1, SFN, SFT2D3, SFXN5, SGPP2, SH2B1, SH2B3, SH2D5, SH3BP2, SH3BP5L, SH3TC1, SHARPIN, SHPK, SHROOM3, SIAH1, SIAH2, SIM2, SIN3A, SIPA1L2, SIRAL2, SIX1, SIX2, SIX4, SIX5, SKI, SKIC8, SKIL, SLC10A3, SLC10A7, SLC15A4, SLC1A3, SLC1A4, SLC1A5, SLC22A15, SLC22A17, SLC22A23, SLC22A31, SLC24A1, SLC25A21, SLC25A28, SLC27A3, SLC29A3, SLC2A11, SLC2A6, SLC30A1, SLC35A2, SLC35D4, SLC35F5, SLC37A3, SLC37A4, SLC43A2, SLC5A3, SLC61A1, SLC66A1, SLC67A1, SLC67A2, SLC6A9, SLC7A1, SLC9A7, SLC9A8, SLC9A9, SLC9B2, SLCO1C1, SLCO4A1, SLFN12, SLPI, SLTM, SLX4, SMAD3, SMAD6, SMAP1, SMCR8, SMG5, SMG8, SMIM19, SMN1, SMOX, SMPD1, SMPD2, SNORC, SNRK, SNTG2, SNX18, SNX21, SNX33, SNX5, SOBP, SOCS6, SOWAHC, SOX15, SOX7, SOX9, SP140L, SP4, SPATA13, SPATA2, SPATA33, SPATA6, SPATA6L, SPATA7, SPATS2, SPATS2L, SPEF2, SPEN, SPIDR, SPIN3, SPINT2, SPNS2, SPOCK3, SPRED2, SPRY2, SPSB1, SPSB3, SQLE, SRFBP1, SRGAP1, SRGAP3, SRPRB, SRRD, SRRM2, SRSF2, SRSF3, SRSF6, SRXN1, SS18L1, SSH1, ST3GAL1, ST6GALNAC4, ST6GALNAC6, STARD13, STARD5, STARD9, STC2, STEAP1, STIM1, STIMATE-MUSTN1, STK3, STK33, STK40, STN1, STON2, STOX2, STPG4, STX1A, STX5, SUCLA2, SUCO, SUGCT, SUGP2, SULT4A1, SUPT3H, SURF2, SURF4, SUSD6, SUV39H1, SYBU, SYDE2, SYT17, SYTL1, SYTL4, SYVN1, TAB3, TACSTD2, TADA2B, TAF1D, TAF4, TAF4B, TAF7, TANGO2, TANK, TAPBP, TAPT1, TARS2, TARS3, TAS2R5, TASP1, TATDN2, TBC1D25, TBC1D2B, TBCC, TBX15, TCEA2, TCF20, TCFL5, TDRKH, TECPR2, TEF, TEKTIP1, TENT2, TENT5A, TEPSIN, TES, TESK1, TESK2, TET2, TEX2, TFAP4, TFE3, TFEB, TFPT, TGFA, TGFB2, TGFBR2, TGIF1, TGIF2-RAB5IF, TGM1, THAP2, THAP9, THRAP3, THSD4, THUMPD2, TIAM1, TIAM2, TICAM1, TICRR, TIFA, TIGD6, TIPARP, TJAP1, TLCD4-RWDD3, TLN2, TLR3, TLX3, TM2D2, TMC4, TMC7, TMC8, TMED6, TMED7-TICAM2, TMEFF1, TMEM11, TMEM117, TMEM125, TMEM131L, TMEM145, TMEM160, TMEM183A, TMEM185A, TMEM186, TMEM203, TMEM217, TMEM231, TMEM255B, TMEM260, TMEM39A, TMEM39B, TMEM51, TMEM53, TMEM63C, TMEM79, TMEM81, TMPPE, TNFRSF10A, TNFRSF10C, TNRC6A, TNRC6B, TOB2, TOE1, TOGARAM1, TOMM34, TOPORS, TOR1A, TP53, TRAF6, TRAIP, TRAK1, TRAM1L1, TRAPPC5, TREX1, TRIB3, TRIM11, TRIM13, TRIM2, TRIM25, TRIM26, TRIM27, TRIM35, TRIM36, TRIM5, TRIM52, TRIM8, TRIML2, TRIO, TRIP4, TRMO, TRMT10B, TRNP1, TRPC1, TRPM3, TRPM4, TSC22D2, TSC22D3, TSEN2, TSEN54, TSGA10, TSHZ1, TSNARE1, TSPYL1, TSPYL2, TSSC4, TTBK2, TTC23, TTC38, TTF1, TTF2, TTLL11, TTLL3, TUBA8, TUBE1, TULP4, TUSC1, TVP23C, TVP23C-CDRT4, TXNDC11, TXNDC16, TXNIP, TYW2, TYW5, U2AF1L4, UBALD1, UBALD2, UBAP1, UBE2D2, UBE2O, UBN2, UBOX5, UBQLN2, UFSP1, UHRF2, UIMC1, ULBP1, ULBP2, ULK1, ULK4, UPP1, UQCC4, UQCC5, URGCP, USP21, USP3, USP31, USP35, USP36, USP39, USP6NL, USP8, UTP25, UTP3, UVRAG, UVSSA, VAMP1, VAMP4, VANGL1, VASH2, VCPKMT, VEGFA, VEGFC, VEZT, VLDLR, VPS18, WARS2, WASF3, WBP1, WDPCP, WDR20, WDR53, WDR73, WDR83, WDR90, WDR91, WDSUB1, WFDC2, WFS1, WHAMM, WNK4, WWOX, XBP1, XYLB, YAF2, YJEFN3, YJU2B, YOD1, YTHDF2, YY1AP1, ZACN, ZBED4, ZBTB10, ZBTB2, ZBTB21, ZBTB24, ZBTB3, ZBTB34, ZBTB35, ZBTB38, ZBTB39, ZBTB43, ZBTB48, ZBTB49, ZBTB6, ZC3H12C, ZCCHC14, ZCCHC2, ZCCHC3, ZCCHC7, ZCCHC8, ZDHHC11, ZDHHC14, ZDHHC9, ZEB1, ZFAND2A, ZFAND4, ZFHX3, ZFHX4, ZFP1, ZFP30, ZFP36L2, ZFP41, ZFP64, ZFP69, ZFP69B, ZFP82, ZFPM1, ZFR, ZFX, ZG16B, ZGLP1, ZHX2, ZIC2, ZIC5, ZKSCAN2, ZKSCAN5, ZKSCAN7, ZMYM2, ZMYM5, ZNF10, ZNF106, ZNF121, ZNF133, ZNF136, ZNF142, ZNF146, ZNF16, ZNF160, ZNF165, ZNF175, ZNF180, ZNF184, ZNF195, ZNF197, ZNF2, ZNF202, ZNF205, ZNF212, ZNF213, ZNF219, ZNF222, ZNF223, ZNF229, ZNF23, ZNF230, ZNF232, ZNF239, ZNF250, ZNF254, ZNF26, ZNF264, ZNF273, ZNF274, ZNF276, ZNF28, ZNF282, ZNF292, ZNF296, ZNF30, ZNF317, ZNF319, ZNF322, ZNF329, ZNF331, ZNF333, ZNF34, ZNF350, ZNF354B, ZNF367, ZNF37A, ZNF383, ZNF385B, ZNF394, ZNF398, ZNF407, ZNF408, ZNF41, ZNF416, ZNF419, ZNF420, ZNF431, ZNF432, ZNF436, ZNF449, ZNF45, ZNF451, ZNF460, ZNF462, ZNF468, ZNF473, ZNF484, ZNF485, ZNF487, ZNF490, ZNF496, ZNF510, ZNF525, ZNF543, ZNF548, ZNF550, ZNF554, ZNF555, ZNF557, ZNF558, ZNF566, ZNF57, ZNF571, ZNF577, ZNF585B, ZNF596, ZNF597, ZNF600, ZNF611, ZNF613, ZNF616, ZNF624, ZNF652, ZNF653, ZNF654, ZNF668, ZNF674, ZNF675, ZNF678, ZNF687, ZNF688, ZNF689, ZNF695, ZNF699, ZNF7, ZNF707, ZNF71, ZNF710, ZNF713, ZNF721, ZNF724, ZNF74, ZNF746, ZNF765, ZNF766, ZNF775, ZNF776, ZNF777, ZNF778, ZNF782, ZNF79, ZNF8, ZNF804A, ZNF805, ZNF808, ZNF81, ZNF813, ZNF816, ZNF821, ZNF830, ZNF836, ZNF84, ZNF845, ZNF862, ZNHIT2, ZNRF3, ZP3, ZRSR2, ZSCAN12, ZSCAN2, ZSCAN20, ZSCAN29, ZSCAN32, ZSCAN5A, ZSWIM4, ZSWIM5, ZSWIM9, ZXDA, ZXDB
